Paper: PMC3335101
Gene lists read by software from the paper's tables and supplementary files (Rummagene). Names were converted to human gene symbols, whatever the organism studied; row order is not kept.

Column: pone.0035236.s006.xlsx-expression_features-Gene_Name
Caption: arranged in the corresponding gene cluster can be found in Supplementary Tables S1 and **S2**  Selected expression features and functional annotations using DAVID. (XLSX)  Click here for additional data file
Genes (226): AASS, ACSL3, ACTN2, ADAM12, ADAMTS9, ADGRG1, AIM2, ALCAM, ALDH6A1, ALDH7A1, ALK, APBA2, APC, ARAP2, ARHGAP28, ARHGDIB, ARHGEF26, ARNT2, ARPC1B, AXL, B3GALT1, B4GALT5, BDKRB2, BLVRB, BMAL1, BTN3A3, CACNA1A, CADM3, CALU, CAPG, CARMIL1, CAST, CCL5, CCNB1IP1, CD164, CD37, CD74, CDCP1, CDH2, CISD1, CLASP2, CLIC2, CNGA3, CORO1A, CPQ, CSF1R, CTSA, CTSB, CTSZ, CYBA, DENND2A, DPY19L1, DTNA, DZIP1, EHD2, ENAH, ENPP4, EPB41L3, EYA2, F11R, F2R, FAH, FBXO3, FCGR2A, FERMT2, FGFR3, FLNB, FOXG1, FPR1, FXYD5, FZD3, GALNT2, GATM, GGT5, GIMAP4, GIMAP5, GNS, GPI, GRIK1, GRN, GSTA4, H4C3, HES1, HEXB, HIP1, HLA-DPA1, HLA-E, HLA-F, HS3ST3B1, HSPB1, IDH1, IGFBP5, IGFBP7, IL13RA1, IL32, IL4R, IQGAP1, ITGA5, ITGAM, ITGB2, ITGB8, ITPRID2, JAG1, JAKMIP2, JAM2, JMJD1C, KCNQ2, KIF16B, KLHL23, LAIR1, LAMB2, LGALS1, LGALS3BP, LHFPL6, LIMK2, LIMS1, MAB21L1, MAN2B1, MAPT, MFSD1, MID1, MLC1, MOSPD2, MYH10, MYH9, MYO1E, MYO1F, MYO5C, MYO6, MYOF, MYRF, NES, NMRK1, NOTCH1, OSTF1, PAFAH1B3, PARP2, PARP8, PAX6, PDGFA, PHACTR2, PHC1, PIGB, PILRB, PITPNC1, PLAGL1, PLCB1, PLEKHA4, PLIN3, PLOD3, PLXND1, PPA1, PRKD1, PRMT3, PROCR, PSRC1, RABGAP1L, RAC2, RASSF2, RBMS1, REXO2, RRAS, SALL1, SAT1, SATB2, SCPEP1, SELPLG, SEMA6A, SEMA6D, SERPINB9, SHC1, SIPA1L1, SLA, SLC11A1, SLC15A3, SLC16A3, SLC16A7, SLC1A3, SLC20A2, SLC24A3, SLC35F2, SLC39A8, SLC7A7, SMCO4, SOAT1, SPATA6, SSR3, SUSD6, SYK, SYNE2, TBPL1, TBXAS1, TCF12, TCN2, TES, TGFB3, TGFBR2, TLE1, TLR2, TMEM97, TNFRSF1B, TNS3, TOGARAM1, TOP2B, TPP1, TRIM9, TRIP6, TRPM3, TTC12, TWSG1, TXNIP, UAP1, UGDH, ZC4H2, ZFP2, ZFP37, ZMYM2, ZNF112, ZNF177, ZNF184, ZNF22, ZNF292, ZNF43, ZNF573, ZNF711, ZNF83

Column: pone.0035236.s005.xlsx-Methylation_features-Gene_Name
Caption: genes involved in brain development and neuronal differentiation including DLC1, JAG2, and ALDH1A3 (Supplementary **Table S1**)  Selected methylation features and functional annotations using DAVID. (XLSX)  Click here for additional data file
Genes (219): ABLIM1, ABRA, ACSBG1, ADGRB1, ADRA2C, AJAP1, AKR1C2, ALDH1A3, ALX4, ANK3, ANPEP, APLNR, APOBEC4, APOD, APOL1, AQP4, BARHL2, BBOX1, BICDL1, BNC1, BTD, C1orf87, C22orf23, C3orf22, CACNG2, CARTPT, CASP8, CAVIN3, CCDC68, CCDC78, CCDC8, CCL23, CD33, CDH1, CELF2, CFTR, CHFR, CHI3L2, CHRNB4, CLEC14A, CLXN, COG2, CREM, CUL4A, CXCL6, CYFIP2, CYP26C1, CYYR1, DAB2IP, DCLK1, DEPP1, DIPK1B, DLC1, DOCK9, DPH7, DRD5, DUSP1, ECE1, ECHDC3, EGR4, ELOB, EML1, EN2, ENTPD1, ENTPD2, EPHX3, ESRP2, EVC2, EVI2A, EYA4, FABP5, FABP7, FARP1, FCGR2B, FKBP10, FNDC3B, FOXA1, FOXB1, FOXJ1, GALR3, GAS6, GATA4, GBP3, GBX2, GHDC, GJB6, GLRX, GPR152, GPR157, GPR27, GPR6, GPR75, GPR83, GRB10, HDAC3, HEYL, HMG20B, HOXA7, HPD, HPN, HSPA2, HTR1E, ICAM2, IGF2, IL16, IL20RA, IL4R, INA, IRF8, IRX2, ISL1, JAG2, JPH4, KCNQ1, KCNS1, KCTD4, KIFC2, KLC1, KLK10, LRRC56, MAP2K3, MAP4K1, MAP4K2, MAPRE3, MBNL1, MEST, MSX2, MYLK, MYO1B, MYT1, NET1, NEUROG1, NFS1, NKX3-2, NODAL, NOXO1, NPR3, NPY, NSG1, NXN, OBP2B, ODAPH, OLIG3, ONECUT2, OR1D2, OXCT2, PAOX, PAPSS1, PCDHA13, PCDHB13, PCDHGB4, PDE4C, PDE6B, PDIA2, PENK, PKP1, PKP2, PLA2G3, PLA2R1, PPP1CA, PPP1R17, PRKCB, PRR15, PRRG4, PTGDR, PTGER2, PTGIS, RAB34, RAC2, RALBP1, RALGDS, RASSF1, RDH5, RELN, RGCC, RGS13, RSPH9, SCN5A, SLAIN1, SLC12A5, SLC25A21, SLC27A6, SLC44A2, SLC44A3, SLC47A2, SLC49A3, SLC7A11, SMAGP, SMOC1, SMPD3, SOCS4, SP100, SPACA7, SPHKAP, SPINT2, SPON1, SRD5A2, SSTR1, STEAP4, SYN2, SYT10, TAP1, TGFB3, TLR2, TLX3, TMC8, TMEM171, TMEM176B, TNFRSF10C, TNXB, TOX2, TRPA1, UCN, VGLL2, VSIG2, WNT10A, ZNF177, ZNF324, ZNF583
